Paper: PMC11921506
Source: Rummagene, which extracts columns of genes from supplementary tables. Genes are given as human symbols even where the study used another organism, and not in the table's order.

Column: 12967_2025_6322_MOESM2_ESM.xlsx-Supplementary_Table_1-Supplementary_Table_1_Primer_sequences_for_the_qRT-PCR_analysis
Genes (9): AKR1C1, TMPRSS2, CYP1A1, GAPDH, HSD17B1, UGT2B10, AKR1C2, HSD3B1, AKR1C3
